Gene lists read by software from the paper's tables and supplementary files (Rummagene). Names were converted to human gene symbols, whatever the organism studied; row order is not kept.

Genes (17): ABCA1, AFAP1, ARHGEF12, ASB10, ATOH7, ATXN2, CYP1B1, FOXC1, GALC, GAS7, NTF4, OPTN, SIX6, TBK1, TMCO1, TXNRD2, WDR36
Column: mmr-22-02-1103.nxml--Gene
Caption: Although a number of SNPs has been linked to POAG, those summarized in **Table II**  Candidate genes and their possible association to glaucoma pathogenesisMYOC/TIGRCYP1B1OPTNTBK1WDR36NTF4ASB10ATOH7CAV1/CAV2CDKN2B-AS1SIX6TMCO1ABCA1AFAP1ARHGEF12TXNRD2FOXC1ATXN2GAS7GALC

Paper: PMC7339808
